Source: Rummagene, which extracts columns of genes from supplementary tables. Genes are given as human symbols even where the study used another organism, and not in the table's order.

Genes (6): BAG6, C6orf47, CLIC1, GPANK1, MSH5, PRB3
Column: 1471-2105-8-37.nxml--Unnamed_3
Caption: with 17 time points. Here, only two Boolean functions – f1 = ¬G3 ∨ (¬G**4**)  Result of variable selection with 8 geneshth gene(t - 1)G5G6G7G8G2G4G1G3

Paper: PMC1802094
